Paper: PMC6713736
Source: Rummagene, which extracts columns of genes from supplementary tables. Genes are given as human symbols even where the study used another organism, and not in the table's order.

Column: 41598_2019_48902_MOESM1_ESM.xlsx-Summary-Gene_name
Caption: presence of excess biotin and purified biotinylated protein species identified by LC-MS/MS (Supplementary Table **S1**)  Supplementary Table S1
Genes (163): N4BP2, TAX1BP1, XPO5, TTLL5, PRPF38A, TUBA1A, TJP1, ARFGAP2, LRRC49, TEX9, HELLS, MIB1, TAB2, ZCCHC8, TNRC6B, PIBF1, CCNB2, TP53BP2, ZCCHC3, PCM1, HAUS5, UBA52, MFAP1, RGPD8, PGAM5, TBC1D15, ECH1, TAB1, MED4, EPS15, TCHP, SPATA2, CCDC14, ADGRL2, SMG7, KMT5B, HGS, CCDC138, ITSN1, E2F5, USP15, AP2B1, NUP155, USP9X, ODF2L, CUL4A, E2F3, HAUS4, CCDC50, NEDD8, PEG10, IRS4, TDRD3, KIF14, MAGED1, CSPP1, POP7, MACO1, SNX19, SCYL2, ASCC1, PTPN13, AP2M1, STAM, CEP55, CRNKL1, BRAP, GIGYF2, PPP1CA, TFDP1, ANTXR1, PCGF6, EIF3B, PIK3C2B, WDR6, YTHDC2, AGO2, SYNJ2, MAP7D3, C2CD5, GEMIN5, PLEKHA5, UFD1, MTREX, COASY, CCDC112, AP2A1, KIAA0753, RPP25L, N4BP1, IFT74, GEN1, EIF4E2, DIS3L, EIF3CL, CNOT1, GPRIN3, DNAJA3, STAM2, EPB41L5, TPGS1, ST7, TOP3B, DENND2C, ASCC2, RNF40, ANKRD26, TBC1D5, CYLD, ASCC3, CUL4B, CTNND1, TBC1D31, HAUS6, RRS1, MAP3K7, NUFIP2, HAUS3, AP2S1, NME7, SQSTM1, LUZP1, CCDC18, CEP63, WRAP73, XRN1, AGFG1, CSTPP1, SUMO1, CYFIP2, CCDC77, TBK1, MIS18BP1, PALLD, CCDC66, OFD1, PLK1, CABLES1, EIF3A, E2F6, HAUS1, MPHOSPH9, FCHO2, CDK5, IBTK, RBX1, EIF3M, SSX2IP, STIL, EPHA2, AP2A2, ARHGAP35, HAUS8, MGA, TTK, CCP110, ATAD5, CEP72, TNRC6A, EPS15L1, GCN1, DDX4, E2F4

Column: 41598_2019_48902_MOESM1_ESM.xlsx-Summary-Unnamed_2
Caption: presence of excess biotin and purified biotinylated protein species identified by LC-MS/MS (Supplementary Table **S1**)  Supplementary Table S1
Genes (10): C2CD5, MACO1, AGO2, UFD1, CEP131, KMT5B, ADGRL2, MTREX, TBC1D31, GCN1

Column: 41598_2019_48902_MOESM1_ESM.xlsx-raw_data-Unnamed_1
Caption: presence of excess biotin and purified biotinylated protein species identified by LC-MS/MS (Supplementary Table **S1**)  Supplementary Table S1
Genes (620): N4BP2, C2CD5, NPM1, INPP4A, MIS18BP1, YWHAQ, WARS1, SMARCA1, ACACA, IFT81, EEF2, PALLD, RPS27, U2SURP, EPB41L5, DVL3, ATXN2L, MAP3K7, SKA3, RPS25, DIS3L, TMPO, RPS14, CRNKL1, HNRNPK, RPS2, HAUS4, E2F3, CAPZB, RPS26, TAX1BP1, HLCS, RPL19, APBB1, FIBP, TTN, H2BC3, CCNB1, EPS15L1, TUFM, H2AC21, DHX15, PPP1CC, LUZP1, HAUS2, KCNB2, RAB1B, TTK, SLC25A10, PAICS, MCM7, AP2B1, STRAP, IBTK, PCM1, EEF1A1, CCT2, SLC25A6, AHNAK, JUP, FLNB, ACTB, LBR, CCT6A, NIPSNAP2, EIF3B, HNRNPH2, RPN2, RPL8, NSFL1C, RPS28, PIK3C2B, HNRNPAB, HAUS6, RPL17, ADGRL2, SET, EMD, UFD1, USP7, HNRNPR, EIF3A, RPL35, RPL11, GEN1, SGO2, SLC25A3, HGS, RPL28, H4C11, IFT74, DST, CYFIP2, PTBP1, DHX9, DDX5, TUBB4B, TUBA1C, MAGED1, KDELR2, NUP155, TOMM40, E2F1, FLNA, RPS10-NUDT3, WRAP73, GART, EFTUD2, CPSF6, PRDX3, HNRNPM, DDX39B, SKA2, RPN1, SRP68, RPS23, ATP5F1A, EXOSC2, TPR, MYBBP1A, YBX3, RBM27, MAP7D3, RPL18, LSM12, CBX3, KRT8, CTNND1, TAF15, PHGDH, PCGF6, ODF2L, IFT57, EIF4B, MRTFB, HNRNPF, RPLP2, COMMD4, PARP1, COASY, HDAC2, TAF5, TNRC6A, EIF4A1, PRCC, CFL1, PRPF19, PA2G4, CCT7, UBB, EIF4A3, RPL7A, CDK2, TAB1, E2F5, NUP98, PTPN13, AHSA1, CCT3, COPG2, DDB1, SURF4, RPL10, HACD3, TBC1D31, HMGN2, HSD17B10, ZBTB33, KRT9, VAPA, HNRNPD, TLN1, CCNB2, CEP170, RPL7, GIGYF2, AP3B2, XPO5, TAF7, RSL1D1, NDC1, PHB2, HSPA8, WDR83, TPX2, GPRIN3, DNAJA3, HSP90AA1, TBC1D15, EPRS1, E2F6, TUBB, ZNF326, RPL5, TDRD3, NAT10, HSP90AB1, PCBP1, RPL10A, RPS16, PPP1CA, DDX17, PKM, SCYL2, PRDX4, CPSF3, PGAM5, TAGLN2, ATP2A2, IGF2BP1, ATF6, PDAP1, EIF3M, DIAPH3, AGFG1, EPB41L3, U2AF1, SNRNP200, TXN, RANGAP1, H2BC5, TOP3B, NUCLEOLIN, EIF5A, KRT2, CUL3, KRT18, BUB3, HSPD1, TXNL1, ASCC1, GNL3, YBX1, SPATA2, CNOT11, HSPA5, HNRNPA3, RPL18A, TMEM160, DSP, ASCC2, RPS8, PSMC5, MACO1, CKAP4, LMNB1, HELLS, RPL21, CCT8, BRAP, AGO2, TPGS1, RPL9, RPL12, NEMP1, RACK1, XRN2, SERBP1, GAPDH, DLGAP5, RPL35A, CRKL, TAB2, RPL3, CUL4A, HNRNPA1, UBAP2L, HNRNPL, H3C7, KMT5B, RPS11, IFIT5, FASN, MFAP1, STEEP1, HNRNPA0, HNRNPA2B1, CCT5, HAUS8, EPHA2, UBA52, DNMT1, SUMO1, LRRC49, PRDX6, DDX3X, KPNB1, STT3A, CCDC77, TARDBP, LRRC59, RAN, CKAP2L, DRG1, TUT4, RNF40, ILF2, BRD4, CKAP5, EXOSC4, PDIA6, CUL4B, RPL31, CCDC138, MTA1, PCBP2, STAM2, H2AC8, USP53, MATR3, TBC1D5, MIB1, ENO1, ITSN2, NCKAP1, SNRPN, HNRNPC, RBM39, TUBB4A, CSTPP1, TIMM50, ANKRD26, ARFGAP2, RBBP4, DYNLL2, CCDC66, RPGRIP1L, GEMIN5, H4C5, N4BP1, TECR, HNRNPDL, ATP5F1B, RAE1, HBS1L, BCLAF1, ASCC3, EPB41, BMS1, G3BP1, PPIA, HDLBP, CCDC18, RBX1, CKAP2, RPL29, FCHO2, DDX6, PWWP2A, ACTBL2, KRT1, MRE11, FBL, ANKHD1-EIF4EBP3, EIF4G2, YWHAZ, SNX19, DVL2, BUB1B, CCDC14, DDX39A, CABLES1, TIPRL, CRK, CEP72, VIM, MCCC2, AP3B1, YTHDC2, USP9X, PCCA, PIWIL2, ITSN1, KIAA0753, RPL27, ATP5F1C, RPS17, TCHP, SRSF7, SMARCA5, ILF3, ARF5, BRCA2, MPHOSPH9, YWHAE, PCCB, CNOT1, DDX4, ZCCHC8, H1-2, STAM, H2AC14, SF3B3, FUS, RAB5C, RPL23, SRP14, CSNK1A1L, TRPA1, GPATCH1, NOP58, TCP1, ARFGAP1, DSG2, CCP110, CORO1B, LARP1, EIF3E, CCDC12, SMG7, PDLIM5, NONO, TOP1, MCM5, EWSR1, DENND2C, RPS9, RPS3, ACTA1, CDK5, GCN1, SLC1A5, SRP54, RPL4, CNN3, SNRPD3, CCT4, ALYREF, AP2M1, YTHDF2, CEP55, ERBIN, CEP162, MACROH2A1, UBE2I, AP2S1, RPL6, TMEM209, TTLL5, RPL13, KIF14, PLK1, MGA, USP15, CAPZA1, TUBA1A, H2AX, CTTN, MTREX, PLEKHA5, PRDX1, RPS3A, SLC25A11, NUFIP2, PIBF1, SLC25A5, TOP3A, TEX9, PRPF8, TJP1, CSPP1, RANBP2, DCAF7, PHB1, PRPF38A, HSPH1, STIL, PSMD12, RRS1, PHF6, RPL27A, RPS15A, TP53BP2, KHDRBS1, EIF4E2, TUBB3, SQSTM1, ZBTB10, E2F4, SFPQ, HSPA1B, TBK1, KIF7, SNAP29, ALDH18A1, AP2A2, RBBP7, RPL14, CBX1, EXOC4, ELAVL1, MAN2C1, RPL23A, HAUS3, RPS7, SNRPF, HNRNPH1, JAG1, ST7, H1-4, RUVBL2, IPO7, DNAJA1, ZC3HAV1, RAB1A, PPP2R1A, CEP350, MED4, RAB11FIP1, RPS4X, TUBB2B, HSPA6, RPS24, CYLD, KRT7, RPS6, XRN1, RPL13A, ACACB, ECH1, PRDX2, SYNJ2, MCCC1, NEDD8, LYPLA2, CDK1, KPNA2, VDAC3, AFDN, GNAS, TOMM22, SYNCRIP, CHD4, PPP2R2B, RBM14, AP2A1, EIF3I, TUBB6, EIF5, EEF1G, DPM1, EIF4G1, EDC4, RNF20, NUP214, EPS15, PSIP1, RPP25L, RGPD8, ARF1, BLM, WIPI2, SHROOM3, EIF3CL, HSPA1L, IRS4, CORO1C, HAUS1, CSNK1A1, CSDE1, ANKRD17, DDX21, VDAC2, CD2AP, HNRNPU, HAUS5, SSX2IP, RPLP0, NME7, RUVBL1, ANXA2, CCDC50, NAP1L1, ARCN1, CEP57L1, SNRPA1, EXOSC10, SSB, KIF1A, PABPC1, ANTXR1, DTNB, CEP63, PPA1, RPL26, PDLIM1, TNRC6B, NAP1L4, WDR6, NUP88, PPP2R2A, RPS20, NPLOC4, OFD1, RCC1, XRCC6, ZCCHC3, HSPA9, PC, ARHGAP35, TFDP1, SPDL1, ALDH3A2, RPS15, RPL15, RPL24, C1QBP, CLINT1, RPL22, EIF3G, RAI14, TRAP1, PEG10, POP7, SLC25A1, CCDC112, ATAD5, RGPD6, MKI67, SRSF3
